Paper: PMC7767847
Gene lists read by software from the paper's tables and supplementary files (Rummagene). Names were converted to human gene symbols, whatever the organism studied; row order is not kept.

Column: fpubh-08-605123.nxml--Main_analysisa
Caption: Ly6/PLAUR domain-containing protein 3, LYPD3; and Tissue factor pathway inhibitor 2, TFPI2 (Figure 1B, **Table 2**)  Top 10 proteins in urine associated with B-AsProteinFASLGSEZ6LLYPD3TFPI2AREGCA9ESM1ICOSLGCD70TNFRSF4
Genes (10): AREG, CA9, CD70, ESM1, FASLG, ICOSLG, LYPD3, SEZ6L, TFPI2, TNFRSF4
